Source: Rummagene, which extracts columns of genes from supplementary tables. Genes are given as human symbols even where the study used another organism, and not in the table's order.

Genes (12): CHGA FRMD3 FXYD3 HRCT1 MIER3 NAT1 NAT2 NR3C2 PPARGC1A SLC41A2 TSPAN1 ZG16
Column: fgene-12-657658.nxml--Gene
Caption: (expression value of PPARGC1A). Detailed information on the multivariate Cox regression is presented in **Table 1**  Coefficients of 13 genes constituting gene-based risk signature that were identified from multivariate Cox regression analysisTSPAN1FXYD3HRCT1FRMD3NR3C2SLC41A2NAT1NAT2MIER3LINC01133ZG16CHGAPPARGC1A

Paper: PMC8312261
